Paper: PMC12679811 (part 3 of 3)
Source: Rummagene, which extracts columns of genes from supplementary tables. Genes are given as human symbols even where the study used another organism, and not in the table's order.

Column: JMV-97-e70742-s005.xlsx-Suppl_Table_4b-Unnamed_49
Genes (7): CNTN1 ADGRB3 GUCY1A1 ADRA2A NPTX2 NRG1 GRK3

Column: JMV-97-e70742-s005.xlsx-Suppl_Table_4b-Unnamed_64
Genes (12): ADD2 CAP1 ACHE RPL10A SYNGAP1 HOMER3 RBMX VLDLR PLK2 ITGB1 CPEB2 TMEM163

Column: JMV-97-e70742-s005.xlsx-Suppl_Table_5b-Input_data_for_UpSetPlot_LDA_intersection_with_TCGA_differential_expression_analysis
Genes (43): GRIN2B TNFSF11 NRG1 LIFR IRF1 GCH1 NOG OLFM1 PROK2 EPHB2 VXN PLP1 PTGIS EREG ADAM22 RIMBP3C IL33 NLRP12 BCAN AXL CSF3R HP VSIG4 WDR62 INHBB CCN2 TNFAIP6 B3GNT5 TASL PTGER2 PADI2 CCR3 TPST1 LHX4 ITGB1 IRF8 C9 STMN3 SACK1D XCL1 TRIM71 DBH SPOCK1

Column: JMV-97-e70742-s005.xlsx-Suppl_Table_5b-Unnamed_1
Genes (5): BCAN TRIM71 SPOCK1 EPHB2 CCR3

Column: JMV-97-e70742-s005.xlsx-Suppl_Table_5b-Unnamed_2
Genes (9): SPOCK1 STMN3 TRIM71 BAG6 LHX4 EREG BCAN CCR3 EPHB2

Column: JMV-97-e70742-s005.xlsx-Suppl_Table_5b-Unnamed_3
Genes (19): NLRP12 IL33 OLFM1 PLP1 HP EREG LIFR SPOCK1 C9 CSF3R NRG1 TRIM71 VSIG4 C6orf47 TNFAIP6 DBH GCH1 PROK2 WDR62

Column: JMV-97-e70742-s005.xlsx-Suppl_Table_5c-Genes; JMV-97-e70742-s005.xlsx-Suppl_Table_5e-Input_table_for_SynGO_2024_with_TCGA_interesting_genes; JMV-97-e70742-s005.xlsx-Suppl_Table_5f-Input_table_for_EnrichR_with_TCGA_interesting_genes; JMV-97-e70742-s005.xlsx-Suppl_Table_7e-Input_table_for_EnrichR_DisegNet
Genes (23): NRG1 DBH LHX4 GCH1 LIFR EREG PLP1 SPOCK1 TNFAIP6 EPHB2 CCR3 STMN3 VSIG4 IL33 OLFM1 HP PROK2 CSF3R NLRP12 WDR62 BCAN C9 TRIM71

Column: JMV-97-e70742-s005.xlsx-Suppl_Table_5d-Unnamed_8; JMV-97-e70742-s005.xlsx-Suppl_Table_6a_b-Unnamed_1; JMV-97-e70742-s005.xlsx-Suppl_Table_6a_b-Output_table_for_Wilcox-Test_with_TCGA_data_expression; JMV-97-e70742-s005.xlsx-Suppl_Table_S8a-Input_for_boxplot
Genes (18): TRIM71 VSIG4 PROK2 DBH SPOCK1 PLP1 EREG C9 TNFAIP6 NRG1 GCH1 CSF3R LIFR IL33 WDR62 OLFM1 HP NLRP12

Column: JMV-97-e70742-s005.xlsx-Suppl_Table_5f-Output_data_genes_of_interest_for_barplot_Figure_4d
Genes (17): TNFAIP6 IL33 PROK2 LIFR NRG1 DBH HP SPOCK1 GCH1 NLRP12 EREG VSIG4 OLFM1 PLP1 CSF3R WDR62 C9

Column: JMV-97-e70742-s005.xlsx-Suppl_Table_7e-Output_table_from_EnrichR_DisgNet_diseasome
Genes (9): C9 IL33 WDR62 VSIG4 GCH1 HP NRG1 DBH OLFM1

Column: JMV-97-e70742-s005.xlsx-Suppl_Table_S5-Unnamed_3; JMV-97-e70742-s005.xlsx-Suppl_Table_S5-Unnamed_14
Genes (34): ADRA1D ADRA2B GRID2 GRM6 GRIK3 GRM4 GRM3 GRM5 EPHA4 GRM7 ADRA1A ADRB3 GRIK1 GRIA3 ADRB1 EPHB4 ADRB2 EPHB3 ADRA2C ADRA2A EGFR EPHB2 ERBB4 GRM1 ERBB3 GRIK2 EPHB6 ADRA1B GRM2 EPHB1 GRIA1 GRIA2 GRM8 GRIA4

Column: JMV-97-e70742-s005.xlsx-Suppl_Table_S6a-Unnamed_1
Genes (154): MICU1 IL4 FN1 TNF NPY CDH5 LIFR CALCR AMH NTS IL1A IL6 ERBB2 DMP1 PTPRM UCN SELL APP IL17A SULT2A1 THY1 ENTPD1 VSIR ENHO TNFSF11 CD70 CDH1 CD96 MPZ CD276 GRN NCAM1 AVP GCG NPS ADM VIP KISS1 GP1BA NAMPT EGF HCRT NPVF CHDH VWF AGRN TNFSF12 QRFP PRL TRH THBS1 SPP1 CD6 GRP EPO L1CAM GIPR CTSG VEGFA SELE OSTN IAPP PTPRC AGT TNFRSF8 PTH SIRPA CHAD THPO NODAL IL2 CRYGC TNFSF13B PSAP TNFRSF4 TNFSF10 MIF CCK IL10 APLNR CD200 SELPLG NMU MAG PROC SEMA3B TNFSF14 RELN OCLN RNASE2 NGF LHB SCGB3A2 CD48 CD86 GDNF HGF CD40 SCT CD46 ICOS BTLA OSM CRH CD34 F11R LEP SEMA3F PROCR MSTN FLT3 GNRH1 PMCH KIT GUCA1A NPFF FCER2 VTN EPGN IBSP PRLH TNFSF15 BRD2 PVR CD274 CD160 PLAU CSPG4 RBP4 ESAM IL16 IGF1 PDCD1LG2 LAIR1 CD80 BMP10 GHRH PROS1 NPNT NPR1 PTN EDA CSF3 LTA LCK OXT CD99 TNFSF18 NPR2 TNFRSF9 DSPP UTS2 FASLG PECAM1

Column: JMV-97-e70742-s005.xlsx-Suppl_Table_S6a-Unnamed_2
Genes (663): CD86 SDC2 IFNW1 COL1A2 DSC3 COL9A2 COL4A3 IFNA10 NPPB LPAR1 PCDHGA10 THPO NRXN1 APOA2 PCDHA1 CDH12 NRG4 SLURP2 COL3A1 COL4A1 EFNA3 TNFSF8 TNFSF14 EFNB1 CORT PSAP PRSS3 NRXN3 PCDHGB3 PRL HLA-DQA1 HLA-DQB1 PCDHGA4 THBS1 ADIPOQ DLK1 BTC CGA LAMC1 TNFSF9 CD274 WNT5B DLL4 EFNA4 FGF20 DMP1 IAPP MSTN HBEGF VIP CD160 LAMB2 CADM3 NEGR1 LRRC4 IL34 PCDHAC1 NRG3 SEMA3A PF4 LRFN5 PCDHA4 TNF GDF5 PCDHGC5 TAFA4 MICA CCL8 ULBP2 PLAU CEACAM1 TSLP SEMA3F PCDHGA3 UCN2 PPBP IFNA8 CLEC2D HLA-DPB1 PF4V1 FGF9 IL3 C5 PCDHGB7 KITLG MAG TGFA PDGFB AREG SLITRK1 CCL3 WNT8B COL4A5 PCDHGA1 HLA-C RETN FLT3LG TNXB INSL5 MADCAM1 SEMA6D ESAM DHH PRLH PCDHB11 GUCA2A WNT7B GDF2 RAET1G IGF1 NPVF PCDHB5 GDF3 APLN CDH15 FLRT1 CALCA PENK IL25 ADM IFNB1 FLRT3 HLA-DRB5 IL6 SEMA4A CCL3L1 ANGPTL3 NMU ULBP3 UCN IL18 PDGFA LHB NTF3 POMC GDF9 PTPRS TAC3 PCDHB15 PTN KLK2 HLA-G CLEC2B PCDHA11 BMP4 PCDHB8 LAMC3 IFNA13 WNT1 COL4A4 BMP15 WNT3A NPW COL6A1 KNG1 IFNA1 PCDHGA9 TUB IFNA16 CEACAM6 FSHB GJC1 LEP VWF LRRC4C PCDHA9 RARRES2 C1QL1 ANGPT1 MICB PCDHGA7 ARTN MPZ F2 IFNA4 IFNG CLEC1B PCDHAC2 GDF1 IL16 IL33 COL9A1 WNT2 WNT7A JAM3 THBS4 NECTIN3 INSL3 EFNA2 PCDHB12 WNT8A C1QL3 TRH HCRT NECTIN2 NECTIN1 NPPA PCDHB1 MDK PNOC PCDHA7 CCL21 PCDHB14 CADM1 FLRT2 CCL28 WNT5A CCL4 IL36B RLN1 TNFSF13 CD34 LAMB1 SFTPD WNT11 NPY CXCL1 TGFB3 SEMA3B PSPN SEMA4G PTH IGFBP3 COMP SHH MMP2 VEGFB APOA1 CRTAM PDYN IL31 IHH IL10 UTS2B LTA L1CAM BMP2 CCL24 PTH2 COL6A6 WNT9B GRN HLA-DMB TNFSF4 CX3CL1 SIRPG GAS6 CLDN3 AMH CD69 LPAR3 CLEC2A OXT CDH2 CCL25 CD96 GRP TENM2 LAIR1 CEACAM5 IL4 PCDHGC4 IL17B FGF2 CXCL6 IL24 TNFSF13B NPS HSPG2 BTLA UNC5A C4A HLA-DOA ANGPTL4 HLA-DQA2 LAMA5 GIP CXCL5 LAMA1 PCDHGB2 KLK1 SEMA6B GDF11 TENM1 FGF19 TGM2 PGF SLURP1 MIF GNRH1 CDH5 PCDHGA12 SLITRK3 ICAM2 TULP2 WNT10B INHBE TGFB2 DSC1 EDN1 IL36A HLA-A PRSS2 GHRL UCN3 EGF RTN4R WNT4 COL6A5 CNTN1 SEMA7A GDF7 KLK14 COL4A2 DSPP NTN1 FGF4 CCL22 SEMA5B PYY RAET1E TSHB CCL14 SEMA3E BMP8B KLK5 DSC2 CCL26 CXCL12 PCDHGB5 SST IL1A FGF1 IFNA17 NRTN SLIT2 GP1BA CCL18 NRXN2 PROS1 RBP4 SEMA3C SEMA4D IL17A CD55 OCLN IFNA2 GH1 PCDHGB6 IL5 PCDHGB4 PCDHB13 XCL2 KLK7 SELE GAST DLL3 HLA-DPA1 IL9 COL6A2 CCL27 GJA5 NPFF GZMA CCL23 IL17C GDF15 ICAM1 TNN CSF1 BMP6 TENM4 NTN4 CD200 CTSG COL4A6 VEGFA CDH4 CCL19 PCDHA5 PTHLH PCDHGA5 PVR IL20 CLDN1 THY1 SAA1 CCL15 WNT10A CD48 PCDHGA2 BMP7 INHBB LPAR2 APELA IFNA14 SLITRK5 IFNK HLA-F CNTF COL2A1 FASLG KISS1 BMP10 BMP8A PCDHB6 PROK2 TNFSF15 EDN3 PRNP WNT9A TAC1 PCDHA6 WNT3 VTN DLL1 PDGFC FGF17 WNT6 FGF22 CCL3L3 SLITRK4 CSF2 TNFSF11 PLG CCL16 PDGFD IL15 CD6 IL26 IFNA21 CRH VSIR NFASC JAG2 NCAM1 HLA-DRA ANGPTL2 INS RAET1L PCDHB9 CXCL13 CD80 COL1A1 PCDHB3 SLITRK6 SEMA6A CSPG4 EDN2 TAX1BP3 EPGN NRG1 LCK FGF6 NTS ICOSLG CXCL9 CCL7 RELN NPB SPP1 AVP KLK6 SCGB3A2 HLA-DOB APOE EFNB2 LAMC2 PCDHB4 ULBP1 CLDN11 CCL1 ENHO PDCD1LG2 TNR TGFB1 HLA-E APOB CCL17 PCDHGA11 KLK4 IL7 GCG IL22 KLK3 FN1 NPPC AGRN PECAM1 PTPRC PROC SLIT1 CD209 VEGFC TAC4 GJA3 TNC PCDHGA8 TULP1 CCL5 BMP5 PCDHB10 EFNA5 FGF3 TNFSF12 WNT16 CDH3 INHBC CCL13 COL9A3 EREG ANGPTL7 IL36G FGF23 FGF5 FGF10 CD46 GAL PCDHGC3 CCK CSF3 JAG1 HGF HLA-DMA LAMA2 SELPLG UTS2 F11R GALP JAM2 CCL11 IL37 NRG2 PCDHA13 CLDN2 CNTN2 LRRC4B ANGPT2 IFNE CD99 GUCA2B NMB NCAM2 LGALS9 C1QL2 KLK8 CXCL16 SDC1 PCDHB2 BAG6 IL17F APP IL19 EFNA1 SEMA4C PCDHB16 ENTPD1 LAMB3 VCAM1 CXCL3 SEMA5A IGF2 THBS3 IL38 GDNF PROK1 LRFN4 CD40LG ANXA1 PCDHA10 PCDHA2 SELL IL1B PCDHA3 XCL1 COL6A3 HLA-DRB1 CLCF1 PTPRM GDF10 SEMA3G HLA-DRB3 TNFSF10 MPZL1 CXCL8 PCDHGB1 FGF16 GJA1 IGFL3 CD1D C1QL4 HLA-B ANGPTL1 PRSS1 SCT ICAM5 CCL2 SIGLEC1 PCDHA12 EFNB3 AGT CEACAM8 NGF LAMA3 FCER2 CD276 VEGFD IBSP BDNF IFNA7 TNFSF18 CCL20 EDA IL11 FGF8 CD70 ADCYAP1 ADORA3 SLITRK2 CXCL10 RLN3 PCDHGA6 FGF21 CDH1 IL21 THBS2 CTF1 NODAL LAMA4 GHRH FGF7 LIF IFNA6 NAMPT POSTN QRFP IL2 PPY PMCH EPO IFNA5 CXCL11 HLA-DRB4 GDF6 IL13 OSM WNT2B NTF4 PCDHB7 OSTN CXCL2 PPIA C3 NMS CALCB CLEC2L PCDHA8 CHAD TENM3 FGF18 SEMA3D CD8A INHBA

Column: JMV-97-e70742-s005.xlsx-Suppl_Table_S6a-Unnamed_3
Genes (575): HCRTR1 NLGN2 PCDHA13 PCDHAC1 CCKAR CCR10 CHRNA4 UTS2R CHRNG PTGDR PCDHB8 HTR1B CHRM2 NMUR1 ROBO1 CLSTN2 PCDHGA10 CCR5 PCDHB1 TNFRSF21 NCR3 ADGRL1 GRIA1 ADGRL3 OPRL1 JAM2 FZD1 GHR CD4 CADM1 EPHA4 CXCR4 TBXA2R ADRB2 GCGR AGTR1 L1CAM TMEM219 CDH4 PCDHGB2 OPRD1 GRIK1 CCR1 DRD3 CCR3 GPR19 GRIA3 MTNR1B CLDN11 HTR1A DSG1 CD244 PCDHAC2 GRM8 CD22 PTPRS CCR7 PTPRZ1 PCDHB14 QRFPR GJC1 EPHB1 CXCR6 GPR37L1 KDR CHRM3 OPRK1 PLAUR LILRB2 TYRO3 CD99 CEACAM8 UNC5D KIT ACVR2B PCDHA12 DSCAM PCDHA2 MAG FZD8 TACR3 GIPR PLXNB3 FZD5 CDH2 CEACAM5 CCR4 IGFLR1 HTR6 IL13RA2 HRH4 GABBR1 NR1I2 GRIK3 EDAR SV2C GRPR PCDHA5 CRHR1 TREML2 ABCA1 NPR1 ADGRA2 HTR2C CD72 CD8A TNFRSF14 SSTR5 CCR9 CD40 GRIA2 NTNG2 GLP2R ADORA2B CXCR1 PCDHGB4 VIPR1 GRM5 GRM7 HTR2B SPN SSTR1 FZD9 PCDHA10 CD36 PCDHGA4 PVR ESAM HTR3A PCDHA8 F2RL1 F11R DRD1 CD8B2 PLXNA4 CHRNB3 LILRB3 PCDHGA12 ALK GRM2 ADRA1B LRP1 CD27 VIPR2 RXFP3 LILRB1 NECTIN4 NPFFR1 GNRHR VDR NR1H3 KISS1R PCDHA11 NCAM1 PCDHA1 ADGRE2 PTH1R CD38 SELL SV2B TNFRSF17 FZD2 LTB4R2 PTPRF FZD4 ADRA2A SELE PLXNC1 CAP1 ADGRB3 TNFRSF18 PCDHGA6 CSF1R NTSR2 KIR2DS1 GPR37 NPR2 GPER1 KLRB1 LRRTM3 ADRA2B CD47 CNTN2 NR1H2 PCDHGA7 PCDHB15 CNR2 NOTCH2 GJA3 PTGER3 EPHA3 PCDHGA11 TNFRSF9 MC1R MC2R PCDHGB5 MAS1 PODXL NPBWR1 EDNRB PCDHGB3 NOTCH4 JAG1 PCDHGC5 ICOS PCDHA9 CHRNA1 NOTCH3 NRCAM NTRK1 PTGER1 PDCD1 ADRB3 CXCR2 GUCY2C NTRK3 APLNR CHRNA2 TGFBR2 EPOR ADIPOR2 PCDHGA8 ADGRB1 NOTCH1 CEACAM6 CYSLTR1 CCR6 FAS CD8B CMKLR2 FZD10 MC3R MTNR1A GRIK2 TLR4 NGFR PCDHB2 EDA2R CCR8 RXFP2 APOBR HAVCR2 ADRB1 PCDHB7 PRLHR HTR1F CD209 PCDHGA3 KIR2DL1 NLGN1 CHRNA3 LRRTM2 CHRM5 ADORA1 FLRT2 AXL DRD2 ADIPOR1 CTLA4 MERTK PCDHGB7 ALCAM SSTR2 ACKR2 CDH1 FLT4 INSR PLXNA3 TNFRSF13C CD74 ADRA1D CHRNB1 MADCAM1 UNC5C PCDHB4 PROCR TNFRSF1B VCAM1 LTBR CDH5 NPR3 HTR3B PCDHGB1 PCDHA6 PDGFRB GRID2 FZD6 PCDHB10 MC4R ADRA2C PCDHB16 CCR2 XCR1 PCDHB11 ADORA3 CHRNA5 DAG1 EPHB2 TNFRSF25 FGFR1 CHRNB4 NTNG1 GRM1 FLRT1 ADGRG1 OXTR HTR2A HCRTR2 KIR2DL2 GABBR2 NECTIN3 RORB CHRNA7 PCDHGC3 FGFR4 GPR55 PTPRC ADRA1A GHRHR GJA5 CHRM1 ENTPD1 PRLR CHRNB2 PPARA DSG4 SV2A NECTIN1 CD28 LILRB4 PECAM1 GALR2 GALR1 NTSR1 PLXNB2 PTGDR2 LHCGR CMKLR1 CDH3 ADCYAP1R1 KLRC1 TIGIT CHRND CHRNA9 EPHA2 SCTR CHRNA10 PLXND1 CX3CR1 CD200R1 CYSLTR2 TNFRSF13B CLSTN1 HTR3D AR CCKBR GHSR FLRT3 IGSF11 GRM6 PCDHB3 THRB ROBO2 PCDHB12 CLDN3 FZD7 SSTR3 KIR2DL3 DSG3 PROKR1 LRRTM1 NEGR1 BDKRB1 KIR3DS1 PTH2R TNFRSF1A PCDHGA5 PCDHA3 PTGER4 FPR1 DRD5 FGFR3 FLT1 JAM3 EDNRA CADM3 CDH15 NR3C2 HTR3E PILRB EPHB4 RXFP4 RORA PCDHGA1 LEPR CRHR2 NPY5R ACKR4 RORC CADM4 ADGRE5 OCLN NPSR1 C5AR1 GLP1R CEACAM1 CXCR5 CDH11 BSG LTB4R NUCLEOLIN PCDHB9 NPFFR2 CD177 PTPRM EGFR PCDHGB6 PDGFRA NCAM2 CD34 KIR3DL3 CNR1 TNFRSF11A C3AR1 AVPR1B ACKR3 TNFRSF11B PCDHB6 IGF2R EPHB3 DRD4 CLDN2 NR3C1 PPARG MARCO AGTR2 PROKR2 PCDHA7 ACKR1 STRA6 NTRK2 ACVR2A CSF3R PLXNA2 NMBR NLGN3 PTPRD FLT3 FPR2 PCDHGC4 CHRNE NPY2R OPRM1 SSTR4 HRH3 IL13RA1 SELP CD226 PCDHGA2 SORT1 SDC4 KIR2DS4 PPARD TRHR TNFRSF10B FPR3 GJA1 HTR1D IL17RB AVPR2 GPR83 KIR3DL1 ESR2 ADORA2A P4HB GRM3 ITGAL TACR2 DCC HTR4 PARD3 PGR PILRA CD44 CLSTN3 KLRG1 AVPR1A TNFRSF10A CD274 HRH1 PCDHB13 ESR1 MPL GLG1 TEK IL4R TNFRSF4 GLRA2 MPZL1 SDC3 FSHR TSHR EPHA1 SDC2 DSG2 PCDHA4 ADGRL2 NECTIN2 FGFR2 HTR5A HRH2 MET F2RL2 MC5R GRM4 GRIA4 EPHB6 MCAM KLRK1 CD99L2 GP6 PTGER2 EPHA5 ADGRG6 TACR1 EPB41L1 IGF1R TNFRSF12A PTGIR EPHA8 HTR3C SORL1 KLRC2 HTR1E IL1R2 CHRNA6 MPZ LRRTM4 CALCRL F2R BDKRB2 CLDN1 CXCR3 THRA SDC1 ERBB4 MRC1 VLDLR TMIGD3 CALCR LRP8 FZD3 KIR3DL2 NMUR2 CHRM4 PLXNA1 NR1H4 PCDHGA9 PTGFR ADGRB2 UNC5A CR2 MCHR1 NPY4R TNFRSF8 PCDHB5 UNC5B F2RL3 PLXNB1 EPHA7 HTR7 RXFP1 ERBB3 NPY1R GALR3

Column: JMV-97-e70742-s005.xlsx-Suppl_Table_S6a-Unnamed_12
Genes (712): TAC1 PF4 TULP2 NPVF DPEP3 EFNA5 CYP21A2 HLA-DPA1 CD1D CDH15 MAG LAMA4 NTN1 CYP11B1 NPPB CLEC2A CD46 HLA-DMA SCGB3A2 INSL5 IL1A KLK8 TGFB1 IL1B TNFSF8 BMP7 CD160 FGF16 RARRES2 IFNA6 IL20 SDC2 VEGFD ASMT PCDHGC3 BMP4 WNT6 COL6A3 CXCL16 EGF SULT1A1 RAET1E CCK PRXL2B LIF INHBC FGF5 ADCYAP1 IFNA2 CALCA AGT DMP1 ALDH1A3 SEMA3E GAL IL5 CADM1 COL6A1 SLITRK4 WNT8B HSD17B6 FCER2 IL4 TNFSF18 PRSS1 BTLA ANGPTL2 SLIT2 NECTIN3 CSF3 THBS1 IL17B PTPRC AREG LGALS9 TENM1 PCDHGA9 VSIR THY1 AKR1C3 IL10 CCL21 IAPP DAGLA HLA-DQA2 TGFB2 PCDHGC4 KLK14 KLK5 PRSS2 GUCA2A CLEC2L NRG4 FGF10 PCDHB7 WNT5A ANGPTL1 MPZL1 CCL15 APOE NTS ICAM2 UCN SIGLEC1 IGF1 ADM ULBP2 TAC3 ANGPT1 LHB PCDHB10 PTGIS COL4A2 ICAM1 CLEC2B COL2A1 CXCL8 LAIR1 CTSG WNT4 APOA1 GNRH1 VIP THBS3 GH1 CCL4 PLAU GDF10 GJA1 WNT7B NTF3 DLK1 CDH1 IFNA8 CADM3 BMP5 CLEC1B PCDHGB1 VEGFB IL6 ENTPD1 PCDHA5 PCDHGB4 CD274 LAMC1 AGRN TGFA VCAM1 WNT2B IL26 MIF HLA-C FLRT2 INHBA KLK4 BDNF EFNB1 CXCL11 VWF CCL3 LEP SAA1 PPIA PROS1 PPY C1QL3 BMP15 SEMA6A PTGES3 NPY SEMA3C EREG CCL19 CD80 LIPA PCDHA8 TNC WNT1 TAFA4 CYP27B1 BMP10 HLA-A HLA-DQB1 PCDHGA1 DPEP2 SULT2A1 IL17C CD70 IL13 DLL3 TNFSF12 CCL14 SCT HGF PCDHA11 WNT8A FGF18 FGF2 CLEC2D RAET1G CNTF PDGFD AMH IL36B IL2 DSC3 RLN1 GP1BA PCDHB14 NPW PCDHB3 PCDHB9 GAST UCN3 PCDHGB3 TULP1 PCDHGA6 NTF4 CCL24 HLA-DRB1 CRTAM BMP2 CEACAM6 NRG3 IFNA14 TNR LRRC4C CYP19A1 PROK1 UTS2B CD86 KLK6 COL4A5 CNTN1 FGF23 TAX1BP3 FLRT3 CCL7 EFNA3 TNFSF4 WNT2 L1CAM CX3CL1 LPAR2 WNT10A NPS GJA3 SEMA4A HLA-F ANGPTL3 PF4V1 PCDHA7 THBS2 EDN2 GDNF CCL26 SELPLG PTGDS CCL25 CDH12 NCAM1 SEMA5A BAG6 KISS1 PTGR1 TNFSF13B HLA-DOA CDH4 IL15 PTN PCDHB6 CD8A SHH GRP GALP VEGFA IFNA7 CCL2 PCDHA2 SLURP2 LAMA2 PCDHB5 FGF4 PCDHGA5 TBXAS1 CD200 GDF11 IL22 HSPG2 HSD17B12 FGF20 FGF22 CD69 IL37 NMS PTGES CSPG4 PCDHB13 AKR1D1 KITLG PRNP ANXA1 PTGES2 TNN NRG1 CXCL3 MPZ IL25 GDF1 LPAR3 ULBP3 ESAM TUB PRLH PCDHA13 PCDHA10 CNTN2 CCL3L1 CEL UBASH3B PNOC OCLN CGA HLA-DOB WNT3 EDA TGFB3 IL24 POMC PCDHGA7 LRRC4B XCL1 IFNW1 PCDHAC1 FGF1 KLK7 CCL22 CCL23 C4A FLRT1 IFNA21 FGF8 BTC GDF7 PCDHGC5 KLK1 KNG1 GDF15 LTA4H HBEGF EFNA4 FLT3LG CALCB TNXB PTH IBSP HLA-DRB3 IGF2 XCL2 PCDHGA10 NGF CXCL2 CXCL9 ENHO ANGPT2 PDYN COL6A2 PCDHGA3 PTPRS INHBE DLL1 EFNB2 CD34 IL19 CD209 IFNA4 HSD3B1 CCL18 CBR1 ARTN NMU SEMA5B TAC4 APP PDGFC CXCL10 SULT1E1 IL11 CCL20 LTA SEMA7A PTHLH CSF1 FGF19 SEMA6D POSTN SEMA3B MSTN OSM CCL11 FSHB GHRL HLA-B CXCL5 CEACAM5 DLL4 APOB ULBP1 GRN UTS2 ALOX12 LPAR1 SLITRK1 HLA-DMB DPEP1 CTF1 PLG SPP1 ICAM5 MADCAM1 SDC1 TNFSF15 TNFSF14 LAMA5 LAMA1 IFNA5 QRFP MDK PCDHA12 FASLG IL31 EFNB3 PROK2 GIP F2 DHH WNT11 LRFN5 COL1A2 IL34 CD99 CD48 PDCD1LG2 C1QL4 HDC VTN SLITRK6 DHCR24 TNFSF11 PCDHGB2 PSAP CCL13 LAMC3 INHBB ICOSLG BMP6 THPO PCDHAC2 NTN4 DHCR7 COMP C1QL1 HLA-G ANGPTL7 NRXN2 IL38 NRXN1 TNFSF13 EDN3 SEMA3G CSF2 PRSS3 FGF17 MICA FGF7 C1QL2 SST TSLP NFASC CYP11A1 PCDHGB7 TNFSF10 COL4A4 CD6 CYP11B2 NRG2 GDF9 NEGR1 OXT RTN4R PYY HLA-DRA PTH2 FGF6 PCDHGA12 ADIPOQ CCL3L3 SLIT1 DSPP ALDH1A1 SLITRK2 THBS4 OSTN BMP8A JAM3 COL1A1 IL17F GDF6 SEMA3F PCDHGB6 SRD5A2 MICB ADORA3 SEMA4D IL18 NPFF COL6A5 ALDH1A2 PCDHB1 COL4A1 NRXN3 CD55 COL6A6 CCL8 EDN1 SELE HLA-E TENM4 CEACAM8 COL4A6 PECAM1 SEMA4C IFNK TRH PCDHB12 INSL3 RLN3 CYP3A4 IL33 CXCL13 PCDHA1 INS FGF9 IFNB1 CXCL12 UNC5A EPGN NRTN IL7 CCL28 CCL17 APOA2 CLDN2 WNT16 WNT9B TENM3 PCDHB11 IGFBP3 DSC2 LAMB2 SIRPG PCDHB2 APLN GAS6 HLA-DQA1 HSD17B3 NECTIN1 WNT9A UCN2 VEGFC IFNA16 COL9A2 GDF5 LAMC2 PCDHGA11 GCG F11R SRD5A3 IFNG HLA-DRB5 PROC KLK2 CLDN1 CDH2 NMB EPO CCL27 PRL PDGFB CORT CRH WNT10B PPBP FGF21 RBP4 DAGLB NECTIN2 PCDHA9 CD276 EFNA2 RELN JAG1 HLA-DPB1 PCDHB4 PCDHA4 GDF3 C3 KLK3 CLDN11 TGM2 IL3 TNFSF9 LRRC4 IL36A NPPA PCDHB16 SLURP1 GDF2 ANGPTL4 WNT7A FGF3 MMP2 DSC1 HSD17B1 PCDHA3 PCDHA6 LAMB3 PCDHGB5 CHAD SEMA3A CLDN3 CCL5 CD40LG LAMA3 WNT5B SLITRK5 IL17A HCRT LAMB1 IFNA13 PVR CEACAM1 COL9A3 IFNE SEMA4G APELA AVP IFNA10 GJA5 IL21 JAG2 WNT3A PTPRM CXCL6 PSPN IHH SEMA6B C5 CXCL1 PGF LCK CLCF1 SRD5A1 DHRS9 NPB RETN LRFN4 PENK TENM2 NODAL PDGFA GJC1 JAM2 PCDHB8 SLITRK3 IFNA17 SEMA3D PMCH IL9 NPPC COL3A1 FN1 CDH3 BMP8B NCAM2 TSHB IGFL3 CYP17A1 IL16 CD96 GUCA2B RAET1L PCDHGA8 COL4A3 CDH5 PCDHB15 PCDHGA4 HLA-DRB4 CCL1 GZMA PCDHGA2 SFTPD EFNA1 NAMPT CCL16 IL36G GHRH COL9A1 DDC SELL TNF IFNA1

Column: JMV-97-e70742-s005.xlsx-Suppl_Table_S6a-Unnamed_18
Genes (574): TNFRSF13B CHRNE ADRB1 NUCLEOLIN TNFRSF17 LRRTM3 FZD10 NECTIN1 CDH2 VLDLR LEPR F2RL2 AVPR2 FZD3 CDH3 FPR1 CCR2 HTR1D CD4 PTGDR KLRC1 CHRNA9 LRRTM1 ADGRG1 MC3R CYSLTR2 FLRT3 NMUR2 SELE CCR1 MET HCRTR1 CXCR4 FZD5 PLXNB2 CD99 DCC GRIK2 GRIA3 CALCR OPRL1 DSG4 CHRNG MCAM PLXND1 NR1H3 UNC5A GJA5 HTR4 PCDHA5 CCR7 SSTR1 GJA3 CHRNB2 GLP1R NPFFR2 PCDHGC3 CD28 KIR2DL3 SSTR2 NMUR1 AXL NECTIN3 GCGR PTPRC PTGER3 TSHR PCDHA1 CD209 NPFFR1 CHRM2 NTRK2 EPB41L1 SCTR PTGFR TNFRSF10B MARCO FZD6 KIR3DS1 CD200R1 HRH1 PGR PRLR LILRB4 PLXNB1 PCDHB9 NGFR NR3C2 PCDHGA2 NTRK3 F11R RXFP1 ADGRG6 PCDHGA6 MPZ GJA1 PCDHA8 OPRK1 LTB4R TNFRSF1A EGFR GPR55 GRM6 FZD9 NEGR1 LTBR PCDHGA1 ADRA2B CDH5 ADGRB2 GLP2R C3AR1 PLXNC1 CEACAM1 DSCAM CHRM3 PCDHA13 IL13RA2 OPRM1 CCR5 HTR7 HRH3 PCDHGA11 CHRNA1 CHRNA10 IGSF11 ADGRL1 CCR8 KIR2DL1 NOTCH2 LRRTM4 SELP STRA6 GRM3 TMEM219 ADRA1A DRD4 DAG1 FLT3 CHRNB4 PCDHA12 GRIA2 PLXNB3 ACKR1 DSG2 KLRK1 NPY2R FZD8 GPER1 DSG3 EPHB4 NR1I2 CDH4 CD44 EDNRB TREML2 HTR3B GJC1 ADGRL3 GRIK1 HTR3A PLXNA1 EPHA3 TNFRSF1B CSF1R ITGAL HTR2B PCDHA11 ROBO2 GP6 NPR3 APLNR ALK LRRTM2 LILRB3 RORC CD274 TEK CHRNA3 CD8B TMIGD3 CMKLR2 EPHA7 ESR2 NOTCH4 NTRK1 IL4R CLDN11 CEACAM6 GPR37 GRIA1 TYRO3 PCDHGA4 NPY1R PCDHGA9 IL1R2 KIR3DL1 EPHA8 PCDHB8 ADGRB3 GUCY2C XCR1 TNFRSF14 CRHR1 FLRT1 LTB4R2 VIPR1 PCDHGB3 NLGN3 PTH2R ADRA2A PCDHGC4 CD8B2 PCDHA2 CHRNA6 GHR CAP1 PCDHB6 IGF1R MAG NTSR1 DRD2 HCRTR2 ADRA1D EPHA4 AGTR2 NMBR ACKR4 CDH11 MC2R CXCR3 HAVCR2 CXCR6 CRHR2 EDAR NTNG2 CLSTN2 GIPR TNFRSF12A PODXL ABCA1 PCDHGB7 CD22 CHRM1 TGFBR2 TNFRSF9 GNRHR EDA2R FLT1 PCDHA6 PCDHB2 TLR4 NOTCH1 ACKR3 NCAM1 PTPRD EPHA5 JAG1 CHRND SV2C MAS1 ERBB3 APOBR ICOS ERBB4 CHRNB3 AR SORT1 SDC4 PCDHA9 JAM2 SDC1 HTR3E PTPRF HTR6 CHRM5 CCKAR UTS2R PCDHGA3 F2R PTH1R GPR19 RORB FAS GHRHR GPR83 RXFP3 CD38 CADM4 ALCAM PCDHGB4 FZD4 PCDHB3 DRD5 TNFRSF25 CD34 CEACAM5 NECTIN4 CD8A CLDN1 PROCR TNFRSF21 EPHB3 GALR2 PCDHB16 TNFRSF8 IL17RB RXFP4 OCLN ADGRE5 FZD1 RXFP2 PLAUR CHRNB1 VIPR2 PCDHA10 PDGFRB BDKRB1 MTNR1A CD177 KIR2DL2 ADGRE2 UNC5B PCDHB11 HTR1E HTR3C GRIK3 PCDHGA5 PLXNA4 KIR2DS1 NPSR1 ADGRA2 ADIPOR1 NLGN2 CHRNA7 PECAM1 EPHA1 ENTPD1 CD27 CD99L2 TACR3 IGF2R CCKBR ESAM CNR2 IGFLR1 CHRNA5 MC5R PILRA TNFRSF18 GALR3 CHRNA4 ADGRL2 CTLA4 CCR9 TNFRSF10A F2RL1 AGTR1 ACVR2A PCDHA3 ADORA3 THRA GRPR PRLHR ADRA1B TNFRSF11B ADGRB1 HTR1F AVPR1B NPR1 CYSLTR1 PCDHB5 CDH1 BDKRB2 CADM1 MADCAM1 KIR3DL2 DRD1 GPR37L1 FGFR3 SDC2 NPY5R ADORA1 VDR FPR2 CD226 PPARG LILRB2 NCR3 PTPRZ1 CSF3R CLSTN1 PTGDR2 GRM7 EPHA2 GRM4 LILRB1 CXCR5 NECTIN2 PCDHB10 GLRA2 RORA PCDHGA8 PPARD EPHB6 CLDN2 HTR1A SV2B VCAM1 CXCR2 PVR FGFR1 MRC1 ROBO1 PLXNA2 PPARA CEACAM8 TNFRSF4 CD47 GRID2 LRP1 PCDHGB6 ADORA2A HTR2C PCDHB1 FPR3 SPN CD244 TNFRSF11A MTNR1B FLRT2 ADIPOR2 MC1R KIR3DL3 EDNRA CNTN2 KIR2DS4 FGFR2 CLSTN3 CDH15 SV2A GABBR2 ESR1 BSG INSR FSHR OPRD1 NRCAM CMKLR1 ADRB3 NPR2 IL13RA1 THRB PDCD1 LHCGR PCDHGB5 UNC5D CALCRL TBXA2R HRH2 CADM3 MCHR1 CD36 ADRB2 DSG1 KLRB1 NTSR2 KISS1R PTPRM AVPR1A PTGER1 PLXNA3 TACR2 CHRNA2 F2RL3 NR1H2 GLG1 PCDHGB1 CD40 PROKR2 UNC5C GHSR LRP8 ADCYAP1R1 PCDHB7 PARD3 EPOR GRM5 DRD3 NTNG1 OXTR TNFRSF13C MC4R NCAM2 CNR1 SELL PCDHB12 GALR1 SORL1 PTPRS NOTCH3 SSTR4 PCDHAC1 KDR SSTR5 PCDHA7 ACVR2B PCDHGC5 CR2 PCDHGA12 HTR5A EPHB2 CX3CR1 PTGER2 PROKR1 KIT CXCR1 TIGIT PCDHAC2 L1CAM PCDHB14 FZD7 PCDHGA10 CLDN3 CCR3 PCDHB15 MPL PCDHA4 NPBWR1 MERTK KLRG1 CCR10 FZD2 TRHR CCR6 JAM3 PTGER4 PCDHB13 HTR3D GABBR1 ADRA2C QRFPR HTR1B TACR1 SSTR3 PCDHGB2 KLRC2 FLT4 NPY4R NR1H4 C5AR1 GRM1 P4HB CCR4 ACKR2 CHRM4 CD74 EPHB1 PDGFRA HTR2A ADORA2B MPZL1 NLGN1 CD72 GRM8 SDC3 PCDHGA7 HRH4 FGFR4 PCDHB4 GRIA4 NR3C1 GRM2 PTGIR

Column: JMV-97-e70742-s005.xlsx-Suppl_Table_S6a-Unnamed_31
Genes (10): GRM7 ADGRL2 FLRT2 FPR1 UNC5B UNC5D ADGRL1 ADGRL3 UNC5C UNC5A

Column: JMV-97-e70742-s005.xlsx-Suppl_Table_S6a-Unnamed_33
Genes (20): TAFA4 SLC1A3 UNC5A SLC1A6 TENM1 SLC1A2 SLC1A1 FLRT3 FLRT1 SLC17A6 SLC1A7 GLS2 SHH SLC17A8 TENM4 GLS TENM2 FLRT2 TENM3 SLC17A7

Column: JMV-97-e70742-s005.xlsx-Suppl_Table_S6a-Unnamed_42
Genes (15): EFNA5 NFASC C1QL1 CNTN1 EFNA3 C1QL3 EFNA1 NRG1 NRXN3 NRXN1 C1QL2 EFNA4 NRXN2 EFNA2 C1QL4

Column: JMV-97-e70742-s005.xlsx-Suppl_Table_S6a-Unnamed_43
Genes (9): NRCAM ERBB3 NOTCH1 ERBB4 EPHA3 NOTCH2 CLSTN2 ADRA2A ADGRB3

Column: JMV-97-e70742-s005.xlsx-Suppl_Table_S6a-Unnamed_45
Genes (20): EFNA4 SLC6A2 EFNA5 NRXN1 PNMT EFNA3 C1QL1 CNTN1 SLC18A1 EFNA1 C1QL2 DBH NRG1 SLC18A2 C1QL4 C1QL3 NFASC NRXN2 EFNA2 NRXN3

Column: JMV-97-e70742-s005.xlsx-Suppl_Table_S6a-Unnamed_47
Genes (14): CDH1 RELN CD40 FN1 NPNT F11R CHDH VTN NAMPT DSPP SPP1 CSPG4 THBS1 CHAD

Column: JMV-97-e70742-s005.xlsx-Suppl_Table_S6a-Unnamed_48
Genes (55): LAMA3 COL4A5 RELN LAMA4 COL6A6 THBS2 TNR COL6A1 FN1 COL4A1 SEMA7A COL1A1 TNC LAMC2 COL4A6 JAM2 CHAD ANGPTL2 CDH12 ANGPT2 SPP1 COL4A4 LAMA2 ANGPTL1 COL2A1 NAMPT LAMB2 COL6A5 COL1A2 MDK CD40LG TNXB LAMB3 LAMC1 ANGPTL4 COL9A3 COL6A3 LAMA1 LAMB1 COL9A2 THBS1 THBS4 CSPG4 LAMA5 COMP TNN CDH1 COL6A2 THBS3 VTN COL4A3 COL4A2 COL9A1 DSPP LAMC3

Column: JMV-97-e70742-s005.xlsx-Suppl_Table_S6a-Unnamed_51
Genes (60): ITGB1 TNC ANGPTL4 CDH12 COL6A5 LAMA3 ANGPTL2 COL6A2 SPP1 CD40LG COL6A3 CDH1 FN1 LAMC2 COL1A1 RELN VTN COL4A4 COL4A6 COL4A1 NAMPT COL1A2 NPNT LAMA1 FRAS1 COMP THBS3 JAM2 LAMC1 FREM1 CSPG4 THBS2 TNR FREM2 COL4A3 ANGPTL1 LAMC3 COL9A3 COL9A2 ANGPT2 THBS4 CHAD LAMB3 COL9A1 LAMA4 LAMB2 SEMA7A TNXB COL6A1 COL4A5 COL4A2 MDK LAMB1 LAMA2 LAMA5 DSPP COL6A6 THBS1 COL2A1 TNN

Column: JMV-97-e70742-s005.xlsx-Suppl_Table_S6a-Unnamed_54
Genes (80): NRG1 SLURP2 PYY SEMA6B GRN LAMA1 SEMA3D COL6A6 COL6A5 NRXN2 NRXN3 COL9A3 COL4A6 NTF4 COL4A5 THY1 COL9A2 COL1A2 LAMB2 SLURP1 NTF3 CHAD COL1A1 SELL LAMC1 LAMA3 IL36G LAMA5 COL4A3 SEMA4A COL6A2 BDNF IL38 SEMA3B COL6A3 NGF NCAM1 COL9A1 NTS LAMA2 CDH1 COL6A1 IGF1 TENM3 PTPRS SEMA7A SEMA3G EFNA5 EFNB3 PPY CD200 COL2A1 SEMA3F NRXN1 ANGPTL4 IL36A KLK3 IL33 COL4A2 SLITRK4 LAMC2 EFNB1 COL4A4 TAX1BP3 SEMA6A LRRC4 SEMA3C IL36B LAMC3 LAMB1 COL4A1 IL1B IL1A SLIT2 LAMA4 LAMB3 NPY EFNB2 TAFA4 SEMA3A

Column: JMV-97-e70742-s005.xlsx-Suppl_Table_S6a-Unnamed_55
Genes (73): GRM5 ERBB3 GRM8 EPHB2 GRIA3 ADGRL2 GRM4 CLSTN2 NLGN2 CLSTN3 EPHB4 GRIA4 GRIK3 SV2A SORT1 CDH11 IGF1R NLGN3 GABBR1 ADGRL1 SV2C HTR1D DAG1 NPY5R EPHB1 GABBR2 EPHB6 NPY1R HTR4 ADGRL3 LRRTM3 ADGRE5 GRM6 GRIA2 GRM3 GRIK2 EPHA4 GRIA1 EPHB3 FPR1 NCAM2 GRM1 CLSTN1 NLGN1 NGFR PLXNC1 SV2B CD200R1 ADGRE2 CHRNA4 GRIK1 CHRM2 L1CAM LRRTM2 ROBO2 CD44 FGFR1 PODXL NTNG2 HTR2A ERBB4 PLXNA4 CHRNA3 LRRTM1 GRM7 NR3C2 GRM2 GRID2 NCAM1 LRRTM4 ADGRB2 PTPRS NTRK3

Column: JMV-97-e70742-s005.xlsx-Suppl_Table_S6a-Unnamed_57
Genes (112): LAMC1 PPY COL1A2 COL2A1 COL4A3 LAMC2 SLC6A1 CHAT SLC1A6 SLC6A13 GAD2 SLC17A8 KLK3 COL6A1 COL9A1 SEMA7A CYP11B1 COL4A1 LAMB3 SEMA3F EFNB3 SEMA3G SLIT2 LAMA2 EFNB1 SLURP2 COL6A3 SLC6A12 SLC18A3 SLC5A7 SEMA3D NPY SELL COL9A2 IL38 SLC17A6 SEMA4A PYY SLC17A7 GLS NTF3 SEMA3A NRG1 COL4A4 CD200 IL1B SLC6A4 LAMB2 IL36B COL4A6 LAMA4 SLC1A3 SLITRK4 GAD1 EFNA5 LAMB1 SLC1A7 TPH2 LAMC3 IGF1 IL36G CDH1 ANGPTL4 THY1 NRXN3 NCAM1 COL6A6 LAMA1 SLC6A8 EFNB2 NTS SEMA6B TAX1BP3 COL1A1 COL4A2 LAMA5 COL6A5 SEMA6A NRXN1 GRN PTPRS NRXN2 SEMA3C SLC32A1 NGF CHAD SLC1A1 SLC18A2 LRRC4 SLC18A1 TAFA4 COL9A3 SLURP1 IL33 SLC1A2 CYP21A2 SEMA3B SLC6A11 COL4A5 GLS2 IL1A TENM3 DDC SLC6A6 COL6A2 LAMA3 BDNF CYP11B2 SLC10A4 NTF4 TPH1 IL36A

Column: JMV-97-e70742-s005.xlsx-Suppl_Table_S6b-Unnamed_8
Genes (17): LRRTM3 NRXN1 NRXN3 GRM7 GAD1 GRIN2A CLSTN2 LRRTM1 GABBR2 GRIN2B SLC1A7 FLRT2 ITGB1 SLC17A8 SLC6A8 CNTN1 NRG1

Column: JMV-97-e70742-s005.xlsx-Suppl_Table_S6b-Unnamed_20
Genes (16): GABBR2 NRXN1 CNTN1 GRIN2B GRM7 ITGB1 NRG1 GRIN2A LRRTM3 SLC6A8 SLC1A7 NRXN3 GAD1 LRRTM1 SLC17A8 CLSTN2

Column: JMV-97-e70742-s005.xlsx-Suppl_Table_S8b-e-Unnamed_14
Genes (12): HP TRIM71 CSF3R WDR62 C9 EREG DBH NRG1 GCH1 OLFM1 SPOCK1 TNFAIP6

Column: JMV-97-e70742-s005.xlsx-Suppl_Table_S8b-e-Unnamed_21
Genes (12): LIFR EREG NLRP12 TNFAIP6 NRG1 DBH GCH1 HP VSIG4 SPOCK1 PROK2 TRIM71

Column: JMV-97-e70742-s005.xlsx-Suppl_Table_S8b-e-Unnamed_29
Genes (10): NLRP12 CSF3R IL33 NRG1 DBH C9 EREG GCH1 LIFR TRIM71
